Gene lists read by software from the paper's tables and supplementary files (Rummagene). Names were converted to human gene symbols, whatever the organism studied; row order is not kept.

Genes (24): AURKA, BIRC5, CCNB1, CCNE1, CDK1, CDKN3, CDX2, CENPE, CHAF1A, DHCR24, DHRS2, FOXM1, GTSE1, HMGB1, KIFC1, LIFR, MKI67, NME1, PCNA, REG1A, RRM2, SOX2, STAT1, TOP2A
Column: plants-10-01047.nxml--Gene_Symbol
Caption: of 66 genes that were upregulated or downregulated are summarized in Table 1 and **Table 2**  Genes that are downregulated by DAA treatment in AGS cellsCell cycleCDK1CCNE1AURKACDKN3GTSE1CENPEMKI67KIFC1CCNB1Cell proliferationSTAT1NME1LIFRFOXM1DHCR24CDX2DHRS2SOX2REG1AApoptosisHMGB1BIRC5DNA replicationPCNACHAF1ATOP2ARRM2

Paper: PMC8224772
